Source: Rummagene, which extracts columns of genes from supplementary tables. Genes are given as human symbols even where the study used another organism, and not in the table's order.

Genes (436): ABCB4 ACTA1 ACVR1C ADAM11 ADAM12 ADAM23 ADAMTS17 ADAMTSL5 ADCY2 ADGRL2 ADORA2B ADRA1D ADRB2 AGMAT ALCAM ALDH1A2 ALOX15B ALS2CL AMH ANKRD24 ANKRD33B ANXA2R APC2 ARC ARK2C ASIC1 ASPM ATF3 AXL BAMBI BCL2L11 BMP1 BMP2 BMP4 BMPER BRSK1 BST2 BUB3 C17orf107 C1QTNF1 C7orf57 CA12 CABP1 CACNA1G CADM4 CARD10 CASP10 CBARP CBX2 CCDC85A CCDC88C CCND1 CDA CDC42BPG CDC42EP5 CDH5 CDKN2C CDS1 CDT1 CELSR2 CENPA CENPF CENPM CEP170B CFAP45 CFAP73 CFAP74 CFAP95 CH25H CIMAP1B CIT CLDN23 CLUL1 CNTN2 COL12A1 COL13A1 COL27A1 COLGALT2 COXFA4L2 CR1L CRACDL CRACR2B CRB3 CRIP2 CSPG5 CST6 CTU1 CYGB CYS1 DACT3 DENND1C DGKI DHDH DIO3 DKK2 DMKN DNM1 DRD4 DUSP4 EDAR EFS ELMOD1 EMX2 EPB41L4B EPHB1 ERBB3 ERICH1 ESPNL ESR1 ETV4 EVPL F10 FADD FAIM2 FAM111B FAM124A FAM131B FAM174B FAM47E FANCA FBLL1 FBXL6 FEM1A FGF9 FGFR2 FHOD1 FIGN FNDC11 FOLH1 FOSL1 FOXO6 FRAS1 FRMD3 GABRB1 GALNT13 GAMT GAP43 GCH1 GDF15 GGN GINS2 GLB1L3 GLRB GP1BB GPR162 GPR176 GPR20 GPRC5C GPRIN1 GRHL1 GRIN2A GRIP1 GRM4 GTSE1 H1-3 H2AC25 H2AC7 H3C4 H4C11 HAND2 HAPLN3 HAS3 HECW2 HES6 HEY1 HIF3A HJURP HK2 HLA-DQA1 HLX HOPX HOXA11 HOXD1 HOXD10 HOXD11 HPSE HS3ST1 HSF4 HSPA12A HUNK ICAM2 ICAM4 ID1 IFITM10 IGDCC3 IGDCC4 IGSF9B IL22RA1 IL27RA IL32 INHBB INSYN2A ISM1 ITGA8 ITM2C ITPKA ITPR3 JPH1 JPH2 KAZALD1 KBTBD11 KCND2 KCNH3 KCNJ12 KCNMB4 KCNN2 KCNS1 KDELR1 KDELR3 KIAA1671 KIF18B KLF15 KLHL40 KLK1 L3MBTL4 LAMA5 LBX2 LFNG LMNTD2 LMO2 LPAR1 LRATD1 LRFN1 LRG1 LRRC43 LRRC4C LTBP2 LY6K LYN LYPD3 M1AP MAFB MAK MANEAL MAP7 MAPRE2 MARCHF9 MAST4 MAT1A MATN3 MCAM MESP1 MET MFAP2 MFNG MFSD6L MGAT3 MGLL MMP9 MPPED1 MSLN MTARC1 MTMR6 MYCL MYH11 MYO10 NAV2 NAV3 NCCRP1 NETO2 NHERF1 NOM1 NOS1AP NOTCH3 NOTCH4 NPNT NPTXR NR6A1 NRIP3 NRROS OAS2 OLFM2 OSR1 OSR2 OXCT2 PACSIN1 PANK4 PAX8 PCGF1 PCLAF PDE4D PDE8B PGAP4 PGF PHLDA2 PID1 PIP5K1B PIP5KL1 PITPNM3 PKP3 PLAG1 PLCB2 PLEKHN1 PLIN4 PLK5 PNPLA3 PODXL2 PPFIA2 PPM1E PPP1R16A PPP4R4 PROX1 PRRG4 PRRT4 PRRX1 PTGER3 PTGER4 PYCR1 R3HCC1 RAC3 RAET1G RAMP1 RAMP2 RAP1GAP RAPGEF5 RASL12 RAX2 RBM47 RDH13 REEP1 REEP6 RGPD8 RHBDL3 RNF157 ROBO3 ROPN1B RPL30 RPL38 RPRM RPS16 RPS6KA1 RSPO3 RTKN RTN4RL1 RUBCNL RUNX1 RYR3 SALL1 SAMD10 SATB2 SCAMP5 SCIN SCN4B SCN5A SDC1 SEL1L3 SEMA6B SEMA6D SEMA7A SEPTIN5 SERPINE2 SGSM1 SH3TC1 SHTN1 SIDT1 SKAP1 SLC16A3 SLC22A15 SLC22A16 SLC22A3 SLC47A1 SLC4A3 SLC5A2 SLC68A1 SLC7A5 SLIT3 SMAGP SMC1B SMC4 SORT1 SPATA18 SPESP1 SPHK1 SPON2 SPRY1 SPRY4 SPTSSB STAC STRIP2 STUM SVOPL SYNM SYPL2 TACC3 TAF3 TBX2 TCF21 TCF23 TCF7 THY1 TIGD3 TLR2 TM7SF2 TMC7 TMEM119 TMEM121 TMEM132A TMEM266 TMEM52 TNF TNFRSF10A TNFRSF12A TNFSF9 TOP2A TOX2 TRIM61 TRNP1 TRPV2 TSPAN11 TSSK6 TTPA TUBA4A TUBA4B TVP23A TWIST1 TWIST2 TYMP TYMS UNC5B UNG UST VAV1 VSTM2L VWC2 VWCE WBP2NL WSCD2 ZEB2 ZFHX2 ZFPM1 ZFYVE28 ZNF223 ZNF296 ZNF365 ZNF695 ZSCAN1
Column: 41467_2025_59646_MOESM5_ESM.xlsx-FH_activated_repressed-Gene_symbol

Genes (442): ABCB4 ACTA1 ACVR1C ADAM11 ADAM12 ADAM23 ADAMTS17 ADAMTSL5 ADCY2 ADGRL2 ADORA2B ADRA1D ADRB2 AGMAT ALCAM ALDH1A2 ALOX15B ALS2CL AMH ANKRD24 ANKRD33B ANXA2R APC2 ARC ARK2C ASIC1 ASPM ATF3 AXL BAMBI BCL2L11 BMP1 BMP2 BMP4 BMPER BRSK1 BST2 BUB3 C17orf107 C1QTNF1 C7orf57 CA12 CABP1 CACNA1G CADM4 CARD10 CASP10 CBARP CBX2 CCDC85A CCDC88C CCND1 CDA CDC42BPG CDC42EP5 CDH5 CDKN2C CDS1 CDT1 CELSR2 CENPA CENPF CENPM CEP170B CFAP45 CFAP73 CFAP74 CFAP95 CH25H CIMAP1B CIT CLDN23 CLUL1 CNTN2 COL12A1 COL13A1 COL27A1 COLGALT2 COXFA4L2 CR1L CRACDL CRACR2B CRB3 CRIP2 CSPG5 CST6 CTU1 CYGB CYS1 DACT3 DENND1C DGKI DHDH DIO3 DKK2 DMKN DNM1 DRD4 DUSP4 EDAR EFS ELMOD1 EMX2 EPB41L4B EPHB1 ERBB3 ERICH1 ESPNL ESR1 ETV4 EVPL EXOC3L2 F10 FADD FAIM2 FAM111B FAM124A FAM131B FAM174B FAM47E FANCA FBLL1 FBXL6 FEM1A FGF9 FGFR2 FHOD1 FIGN FNDC11 FOLH1 FOSL1 FOXO6 FRAS1 FRMD3 GABRB1 GAMT GAP43 GCH1 GDF15 GGN GINS2 GLB1L3 GLRB GP1BB GPR162 GPR176 GPR20 GPRC5C GPRIN1 GRHL1 GRIN2A GRIP1 GRM4 GTSE1 H1-3 H2AC25 H2AC7 H2AC8 H2BC10 H2BC7 H3C10 H3C4 H4C11 HAND2 HAPLN3 HAS3 HECW2 HES6 HEY1 HIF3A HJURP HK2 HLA-DQA1 HLX HOPX HOXA11 HOXD1 HOXD10 HOXD11 HPSE HS3ST1 HSF4 HSPA12A HUNK ICAM2 ICAM4 ID1 IFITM10 IGDCC3 IGDCC4 IGSF9B IL22RA1 IL27RA IL32 INHBB INSYN2A ISM1 ITGA8 ITM2C ITPKA ITPR3 JPH1 JPH2 KAZALD1 KBTBD11 KCND2 KCNH3 KCNJ12 KCNMB4 KCNN2 KCNS1 KDELR1 KDELR3 KIAA1671 KIF18B KLF15 KLHL40 KLK1 L3MBTL4 LAMA5 LBX2 LFNG LINC02798 LMNTD2 LMO2 LPAR1 LRATD1 LRFN1 LRG1 LRRC43 LRRC4C LTBP2 LY6K LYN LYPD3 M1AP MAFB MAK MANEAL MAP7 MAPRE2 MARCHF9 MAST4 MAT1A MATN3 MCAM MESP1 MET MFAP2 MFNG MFSD6L MGAT3 MGLL MMP9 MPPED1 MSLN MTARC1 MTMR6 MYCL MYH11 MYO10 NAV2 NAV3 NCCRP1 NETO2 NHERF1 NOM1 NOS1AP NOTCH3 NOTCH4 NOX5 NPNT NPTXR NR6A1 NRIP3 NRROS OAS2 OLFM2 OSR1 OSR2 OXCT2 PACSIN1 PANK4 PAX8 PCGF1 PCLAF PDE4D PDE8B PGAP4 PGF PHLDA2 PID1 PIP5K1B PIP5KL1 PITPNM3 PKP3 PLAG1 PLCB2 PLEKHN1 PLIN4 PLK5 PNPLA3 PODXL2 PPFIA2 PPM1E PPP1R16A PPP4R4 PROX1 PRRG4 PRRT4 PRRX1 PTGER3 PTGER4 PYCR1 R3HCC1 RAC3 RAET1G RAMP1 RAMP2 RAP1GAP RAPGEF5 RASL12 RAX2 RBM47 RDH13 REEP1 REEP6 RGPD8 RHBDL3 RNF157 ROBO3 ROPN1B RPL30 RPL38 RPRM RPS16 RPS6KA1 RSPO3 RTKN RTN4RL1 RUBCNL RUNX1 RYR3 SALL1 SAMD10 SATB2 SCAMP5 SCIN SCN4B SCN5A SDC1 SEL1L3 SEMA6B SEMA6D SEMA7A SEPTIN5 SERPINE2 SGSM1 SH3TC1 SHTN1 SIDT1 SKAP1 SLC16A3 SLC22A15 SLC22A16 SLC22A3 SLC47A1 SLC4A3 SLC5A2 SLC68A1 SLC7A5 SLIT3 SMAGP SMC1B SMC4 SORT1 SPATA18 SPESP1 SPHK1 SPON2 SPRY1 SPRY4 SPTSSB STAC STRIP2 STUM SVOPL SYNM SYPL2 TACC3 TAF3 TBX2 TCF21 TCF23 TCF7 THY1 TIGD3 TLR2 TM7SF2 TMC7 TMEM119 TMEM121 TMEM132A TMEM266 TMEM52 TNF TNFRSF10A TNFRSF12A TNFSF9 TOP2A TOX2 TRIM61 TRNP1 TRPV2 TSPAN11 TSSK6 TTPA TUBA4A TUBA4B TVP23A TWIST1 TWIST2 TYMP TYMS UNC5B UNG UST VAV1 VSTM2L VWC2 VWCE WBP2NL WSCD2 ZEB2 ZFHX2 ZFPM1 ZFYVE28 ZNF223 ZNF296 ZNF365 ZNF695 ZSCAN1
Column: 41467_2025_59646_MOESM5_ESM.xlsx-FH_activated_repressed-Ensembl_ID

Genes (64): ACTC1 ADCY9 AGO2 ASIC4 C1QL4 CA12 CCDC8 CCND1 CDK6 CHI3L1 COL14A1 COL4A1 COL4A2 COLEC12 CRMP1 CTSD DIO3 DKK2 DMRT2 EPHB1 FAM171A2 FGD2 GAPDH GAS1 GEM GJD2 GRIN2A HIF3A HSD17B6 IER5L IGFL3 KCNG1 KCNMA1 KEAP1 LIMK1 MAML3 MGST2 MSI2 MYOCD NFIC OGN PCMTD2 PCP4 PDGFA PHLDB1 PIP5K1C PIPOX PMEPA1 SATB2 SDR9C7 SMOC1 SNX19 SORCS2 SOST SPEG SPOCD1 ST3GAL1 STAT6 TBX2 TMEM200B TMEM92 TPCN2 TPGS1 ZFHX3
Column: 41467_2025_59646_MOESM6_ESM.xlsx-Sheet1-Gene_symbol; 41467_2025_59646_MOESM6_ESM.xlsx-Sheet1-Ensembl_ID

Genes (77): AR ARL15 ATF1 ATG7 ATM BECN1 BNC2 BRSK1 CAV1 CCDC91 CD109 CDKN1A CDKN2C CHEK2 CLTC CYP17A1 DNMT3A EIF2AK3 EIF4E ESR1 ESR2 ETV6 FGFR4 FOXO1 FRYL FSHB GPRC5B GREB1 HERC1 HMG20A HMGA1 IGF1 IGF2BP2 IGF2R KANK1 KLF14 LNX1 MAP3K4 MCM8 MDM2 MED12 MEIS1 MYH9 MYOCD NCOA2 NCOR2 NFE2L2 PAPPA PARP1 PGR POT1 PRRX1 RAD18 RAP2C RBPMS RSPO3 RTEL1 RUNX1 SALL1 SATB2 SESN1 SIRT3 SND1 SORBS1 SRD5A2 STN1 TERT TP53 TYMS UBE2M WNT2 WNT4 WT1 ZEB1 ZNF208 ZNF311 ZNF423
Column: 41467_2025_59646_MOESM7_ESM.xlsx-results-likely_target_likely_gene_or_if_multiple_candidates

Genes (40): ASTN2 ATM BORCS7 CD109 CDKN1A CPED1 DMRT1 DNM3 EIF2AK3 FOXO1 GREB1 GSDMC HEATR3 HNRNPA3 ITGA11 ITPR1 JADE3 KLF7 METAP1 MYC MYOCD NCAM1 PGBD2 RAP2C RBPMS REV1 RNLS SESN1 SKOR1 SLC38A2 SULT1B1 TERT TEX11 THADA THRB VMP1 WNT4 WT1 ZEB1 ZNF346
Column: 41467_2025_59646_MOESM7_ESM.xlsx-results-Berta_et_al_2021_nearest_genes

Genes (797): AARSD1 ABCB9 ACADVL ACAP1 ACAT1 ACO2 ACTR1A ACTRT3 ADAM15 ADAP2 ADCY7 ADH4 ADH5 ADH6 ADSL AGPAT4 AIPL1 AKAP12 ALKBH8 ALOX12 ALOX12B ALOX15B ALOXE3 ALPL AMBN AMTN ANO6 AOC2 AOC3 AP1B1 AR ARF5 ARFGAP3 ARFRP1 ARHGAP36 ARHGEF15 ARL14EP ARL15 ARL3 ARL6IP4 ARMC2 ARMH3 ARR3 AS3MT ASCC2 ASGR1 ASGR2 ASH1L ASTN2 ATAD5 ATF1 ATG7 ATM ATP10D ATP1B2 ATP5F1B ATP5MK ATP6V0A1 AURKB AVL9 AZU1 BABAM2 BACC1 BAD BAZ2A BBS7 BCL6B BCORL1 BECN1 BET1L BGLAP BMERB1 BNC2 BORCS5 BORCS6 BORCS7 BRCA1 BRD9 BRSK1 BSG BTRC C10orf95 C11orf65 C1orf185 C22orf31 C22orf42 C2orf15 C6orf89 CAB39L CALD1 CALHM1 CALHM2 CALHM3 CALML4 CASTOR1 CCDC117 CCDC134 CCDC157 CCDC170 CCDC73 CCDC88B CCDC91 CCNA2 CCND1 CCT3 CD109 CD44 CD68 CDADC1 CDC42 CDK2AP1 CDKN1A CDKN2C CELA3A CELA3B CENPM CEP57L1 CEP72 CFAP43 CFAP58 CHADL CHD3 CHEK2 CHMP2A CHRNB1 CIMAP1A CIMIP5 CLDN7 CLEC10A CLN6 CLPSL1 CLPSL2 CLPTM1L CLTC CLUL1 CNEP1R1 CNGA1 CNNM2 CNTD1 COG6 COL17A1 COMMD8 CORIN COX7B2 CPED1 CPM CPN1 CPNE5 CRACDL CSDC2 CSTF3 CTC1 CTDNEP1 CUEDC2 CUL5 CWF19L2 CXorf65 CYP17A1 DAP3 DCPH1 DCST1 DCST2 DCUN1D4 DDX10 DEPDC5 DESI1 DGKH DHX40 DHX58 DIP2B DLEU7 DLG3 DLG4 DMRT1 DMRT2 DMRT3 DNAH2 DNAJB12 DNAJB7 DNAJC1 DNAJC4 DNAJC5 DNM3 DNMBP DNMT3A DOCK8 DPCD DPM3 DPY30 DRAM1 DRG1 DUSP16 DUSP18 DVL2 EBPL EDA EEFSEC EFNA1 EFNA3 EFNA4-EFNA3 EFNB3 EFR3B EIF2AK3 EIF2B4 EIF3M EIF4A1 EIF4E EIF4ENIF1 EIF5B ELAVL4 ELF1 ELF4 ELMOD1 ELOVL3 ELP5 EMID1 ENAM ENOSF1 ENOX2 ENTHD1 EP300 EPHB2 EPS15 ERVMER34-1 ESR1 ESR2 ESRRA EWSR1 EXO1 EXOSC9 EXPH5 EZH1 FAF1 FAM186A FBXL15 FBXL22 FBXO39 FBXO5 FBXW4 FEM1B FERMT3 FGF11 FGF8 FGFR4 FIP1L1 FKBP2 FKBP9 FLAD1 FLII FLRT1 FNDC11 FOXD4 FOXO1 FOXO3 FOXO4 FREM2 FRMD7 FRYL FSCN3 FSHB FXR2 GABARAP GABRB1 GAL3ST1 GBF1 GCC1 GCKR GLMP GMEB2 GOLGA6A GORAB GORASP2 GPC3 GPC4 GPR137 GPR139 GPR37 GPS2 GRAP2 GREB1 GSTO1 GSTO2 GTF2E2 GUCY1A2 HCN2 HDAC8 HEATR3 HELZ2 HERC1 HES7 HIPK3 HK3 HMGA1 HORMAD2 HPS6 HRH1 HS6ST2 HSCB HSD17B6 HSPA4 HSPG2 IFITM3 IGBP1 IGF1 IGF2BP2 IGSF1 IL2RG INA ING3 INPP5J INTS6 ITGA11 ITPR1 ITPRIP JADE3 JCHAIN JMJD7 JMJD7-PLA2G4B KANK1 KAT2A KAZALD1 KBTBD6 KCND2 KCNH4 KCNIP2 KCNK4 KCNN3 KCNRG KCTD11 KDR KIF4A KIT KMT5A KMT5C KPNA3 KRABD2 KREMEN1 KRTCAP2 L3MBTL2 LARP4 LBX1 LDB1 LDLRAD2 LENEP LHFPL6 LIMA1 LIME1 LINGO1 LIPT1 LMNA LNX1 LPCAT1 LRRC31 LRRC34 LRRC66 LRRIQ4 LTO1 LYG1 LYG2 LZTS2 MACROD1 MAP3K4 MAPK14 MAPKBP1 MARF1 MBNL3 MCHR1 MCM8 MCU MDM2 MECOM MED12 MEI1 MEMO1 METAP1 MFSD6L MGA MICU1 MIEF2 MITD1 MLLT10 MN1 MORC2 MORF4L2 MPDU1 MPHOSPH9 MRPL30 MRPL43 MRPS31 MRTFA MSTO1 MTFP1 MTHFD1 MTMR3 MTRF1 MTRF1L MTRFR MTX1 MUC1 MUC7 MYCT1 MYH10 MYH11 MYH9 MYNN MYOCD MYT1 MZF1 NAA38 NACA NAP1L2 NBPF3 NCOA2 NCOR2 NDE1 NDEL1 NEFH NEURL1 NEURL4 NF2 NFKB2 NFXL1 NIPAL1 NIPSNAP1 NKD2 NLGN2 NLGN3 NLRC4 NLRP6 NOLC1 NPAT NPM3 NT5C2 NT5C3A NUDT22 NUDT3 NUP107 NUP37 OCIAD1 ODF4 OGA OGFOD2 OIT3 OR12D3 OR14J1 OR2B3 OR2J1 OR2J2 OR2J3 OR2W1 OR5V1 OSBP2 OSM OTUD6A PACSIN2 PAPPA PAQR6 PARN PARP1 PARPBP PAX2 PAX4 PCGF6 PDCD11 PDCD6 PDE8B PDGFRA PDLIM5 PDXDC1 PDZD7 PER1 PES1 PFAS PGBD2 PGGHG PGR PHF11 PHF23 PHF5A PHKA1 PIAS1 PIK3C2B PIMREG PITPNB PITPNM2 PITPNM3 PITX3 PKP3 PLA2G12B PLA2G3 PLA2G4B PLAC1 PLCB3 PLEKHM3 PLPPR3 PLSCR3 PMCH PMF1 PMF1-BGLAP PML PMVK POGLUT3 POLL POLR2A POLR3H POMC POT1 PPCDC PPM1G PPP1R14B PPRC1 PRDM14 PRDX5 PRIM1 PRRG4 PSD PSMD13 PSME3 PTBP1 PTGES3 PTGES3L PTGES3L-AARSD1 PTPRR PTRH2 QSER1 RAB39A RAB40A RAB41 RAB44 RAB5C RAD18 RAD52 RAMP2 RANGAP1 RANGRF RAP1GAP RAP2C RASL10A RBPMS RBX1 RCBTB1 REV1 RFPL1 RGCC RGS17 RHBDD3 RHBG RIC8A RILPL2 RMND1 RNASEH2B RNASEK RNF11 RNF185 RNF207 RNF215 RNF222 RNFT1 RNLS ROCK2 RP2 RP9 RPEL1 RPIA RPL22 RPL26 RPS10 RPS10-NUDT3 RPS6KA4 RPS6KB1 RRN3 RSPO3 RTEL1 RUNDC1 RUNX1 SACK1F SAT2 SATB2 SBNO1 SCAF11 SCAMP5 SCAND3 SCFD2 SCGB1C1 SEC14L2 SEC14L3 SEC14L4 SEMA4A SEMA4G SENP3 SEPTIN3 SESN1 SETDB2 SF3A1 SFI1 SFR1 SFXN2 SFXN3 SGCB SGSM3 SH3BP5L SH3PXD2A SHBG SHISA8 SHMT1 SIGIRR SIRT3 SKIDA1 SLAIN2 SLC12A7 SLC16A11 SLC16A13 SLC1A2 SLC25A15 SLC25A17 SLC25A35 SLC26A8 SLC27A5 SLC2A4 SLC2A4RG SLC30A6 SLC35E4 SLC35F2 SLC35G6 SLC38A1 SLC38A2 SLC38A4 SLC50A1 SLC5A1 SLC5A4 SLC66A3 SLC68A1 SLC6A18 SLC6A19 SLC6A3 SLC7A3 SLC9A7 SLF2 SLK SLN SMCR8 SMG5 SMIM29 SMIM43 SMTN SND1 SNX12 SNX17 SORBS1 SORCS1 SORCS3 SOX15 SOX18 SPAST SPATA18 SPDYE4 SPEM1 SPEM2 SPRYD7 SPTBN5 SREBF2 SRGAP3 SRPK1 SRSF3 ST13 ST7 STAT5B STIP1 STK26 STMN3 STN1 STOML3 SUFU SULT1B1 SULT1E1 SYNE1 SYNE2 TAF5 TBC1D10A TCEA2 TCEAL1 TCEAL3 TCEAL4 TCF23 TCN2 TCP11L1 TEC TEF TEFM TEKT1 TENT4B TERT TEX11 THADA THBS3 THOC5 THRB TLK1 TMEM102 TMEM107 TMEM132C TMEM150B TMEM256 TMEM31 TMEM79 TMEM95 TNFRSF13C TNFRSF6B TNFSF12 TNFSF12-TNFSF13 TNFSF13 TNK1 TNRC6B TOB2 TOP3A TP53 TPD52L2 TRIM13 TRIM27 TRIM28 TRIM46 TRIM8 TRIP13 TRMT112 TRPC3 TRPT1 TSACC TSGA10 TSPAN12 TTC28 TTC39A TUBD1 TUBG2 TWNK TXNDC9 TYMS UBE2M UGT2A1 UIMC1 UNC5A USP26 USP3 USP46 USP48 VAMP2 VEGFB VGLL4 VHLL VIP VMP1 VPS25 VWA8 WASHC3 WBP1L WBP2NL WBP4 WNK1 WNK4 WNT2 WNT4 WRAP53 WSCD1 WT1 XAF1 XBP1 XPNPEP3 XRCC6 YBX2 YES1 YIPF4 ZBTB2 ZBTB20 ZBTB4 ZBTB40 ZBTB45 ZBTB46 ZBTB7B ZC3H7B ZCCHC10 ZDHHC11 ZDHHC11B ZFP36L2 ZGPAT ZMAT5 ZNF208 ZNF257 ZNF280C ZNF311 ZNF346 ZNF512B ZNF513 ZNF672 ZNF676 ZNF692 ZNF98 ZNG1A ZNRF3
Column: 41467_2025_59646_MOESM8_ESM.xlsx-genes-ensg

Genes (797): AARSD1 ABCB9 ACADVL ACAP1 ACAT1 ACO2 ACTR1A ACTRT3 ADAM15 ADAP2 ADCY7 ADH4 ADH5 ADH6 ADSL AGPAT4 AIPL1 AKAP12 ALKBH8 ALOX12 ALOX12B ALOX15B ALOXE3 ALPL AMBN AMTN ANO6 AOC2 AOC3 AP1B1 AR ARF5 ARFGAP3 ARFRP1 ARHGAP36 ARHGEF15 ARL14EP ARL15 ARL3 ARL6IP4 ARMC2 ARMH3 ARR3 AS3MT ASCC2 ASGR1 ASGR2 ASH1L ASTN2 ATAD5 ATF1 ATG7 ATM ATP10D ATP1B2 ATP5F1B ATP5MK ATP6V0A1 AURKB AVL9 AZU1 BABAM2 BACC1 BAD BAZ2A BBS7 BCL6B BCORL1 BECN1 BET1L BGLAP BMERB1 BNC2 BORCS5 BORCS6 BORCS7 BRCA1 BRD9 BRSK1 BSG BTRC C10orf95 C11orf65 C1orf185 C22orf31 C22orf42 C2orf15 C6orf89 CAB39L CALD1 CALHM1 CALHM2 CALHM3 CALML4 CASTOR1 CCDC117 CCDC134 CCDC157 CCDC170 CCDC73 CCDC88B CCDC91 CCNA2 CCND1 CCT3 CD109 CD44 CD68 CDADC1 CDC42 CDK2AP1 CDKN1A CDKN2C CELA3A CELA3B CENPM CEP57L1 CEP72 CFAP43 CFAP58 CHADL CHD3 CHEK2 CHMP2A CHRNB1 CIMAP1A CIMIP5 CLDN7 CLEC10A CLN6 CLPSL1 CLPSL2 CLPTM1L CLTC CLUL1 CNEP1R1 CNGA1 CNNM2 CNTD1 COG6 COL17A1 COMMD8 CORIN COX7B2 CPED1 CPM CPN1 CPNE5 CRACDL CSDC2 CSTF3 CTC1 CTDNEP1 CUEDC2 CUL5 CWF19L2 CXorf65 CYP17A1 DAP3 DCPH1 DCST1 DCST2 DCUN1D4 DDX10 DEPDC5 DESI1 DGKH DHX40 DHX58 DIP2B DLEU7 DLG3 DLG4 DMRT1 DMRT2 DMRT3 DNAH2 DNAJB12 DNAJB7 DNAJC1 DNAJC4 DNAJC5 DNM3 DNMBP DNMT3A DOCK8 DPCD DPM3 DPY30 DRAM1 DRG1 DUSP16 DUSP18 DVL2 EBPL EDA EEFSEC EFNA1 EFNA3 EFNB3 EFR3B EIF2AK3 EIF2B4 EIF3M EIF4A1 EIF4E EIF4ENIF1 EIF5B ELAVL4 ELF1 ELF4 ELMOD1 ELOVL3 ELP5 EMID1 ENAM ENOSF1 ENOX2 ENTHD1 EP300 EPHB2 EPS15 ERVMER34-1 ESR1 ESR2 ESRRA EWSR1 EXO1 EXOSC9 EXPH5 EZH1 FAF1 FAM186A FBXL15 FBXL22 FBXO39 FBXO5 FBXW4 FEM1B FERMT3 FGF11 FGF8 FGFR4 FIP1L1 FKBP2 FKBP9 FLAD1 FLII FLRT1 FNDC11 FOXD4 FOXO1 FOXO3 FOXO4 FREM2 FRMD7 FRYL FSCN3 FSHB FXR2 GABARAP GABRB1 GAL3ST1 GBF1 GCC1 GCKR GLMP GMEB2 GOLGA6A GORAB GORASP2 GPC3 GPC4 GPR137 GPR139 GPR37 GPS2 GRAP2 GREB1 GSTO1 GSTO2 GTF2E2 GUCY1A2 HCN2 HDAC8 HEATR3 HELZ2 HERC1 HES7 HIPK3 HK3 HMGA1 HORMAD2 HPS6 HRH1 HS6ST2 HSCB HSD17B6 HSPA4 HSPB9 HSPG2 IFITM3 IGBP1 IGF1 IGF2BP2 IGSF1 IL2RG INA ING3 INPP5J INTS6 ITGA11 ITPR1 ITPRIP JADE3 JCHAIN JMJD7 JMJD7-PLA2G4B KANK1 KAT2A KAZALD1 KBTBD6 KCND2 KCNH4 KCNIP2 KCNK4 KCNN3 KCNRG KCTD11 KDR KIF4A KIT KMT5A KMT5C KPNA3 KRABD2 KREMEN1 KRTCAP2 L3MBTL2 LARP4 LBX1 LDB1 LDLRAD2 LENEP LHFPL6 LIMA1 LIME1 LINGO1 LIPT1 LMNA LNX1 LPCAT1 LRRC31 LRRC34 LRRC66 LRRIQ4 LTO1 LYG1 LYG2 LZTS2 MACROD1 MAP3K4 MAPK14 MAPKBP1 MARF1 MBNL3 MCHR1 MCM8 MCU MDM2 MECOM MED12 MEI1 MEMO1 METAP1 MFSD6L MGA MICU1 MIEF2 MITD1 MLLT10 MN1 MORC2 MORF4L2 MPDU1 MPHOSPH9 MRPL30 MRPL43 MRPS31 MRTFA MSTO1 MTFP1 MTHFD1 MTMR3 MTRF1 MTRF1L MTRFR MTX1 MUC1 MUC7 MYCT1 MYH10 MYH11 MYH9 MYNN MYOCD MYT1 MZF1 NAA38 NACA NAP1L2 NBPF3 NCOA2 NCOR2 NDE1 NDEL1 NEFH NEURL1 NEURL4 NF2 NFKB2 NFXL1 NIPAL1 NIPSNAP1 NKD2 NLGN2 NLGN3 NLRC4 NLRP6 NOLC1 NPAT NPM3 NT5C2 NT5C3A NUDT22 NUDT3 NUP107 NUP37 OCIAD1 ODF4 OGA OGFOD2 OIT3 OR12D2 OR12D3 OR14J1 OR2B3 OR2J1 OR2J2 OR2J3 OR2W1 OR5V1 OSBP2 OSM OTUD6A PACSIN2 PAPPA PAQR6 PARN PARP1 PARPBP PAX2 PAX4 PCGF6 PDCD11 PDCD6 PDE8B PDGFRA PDLIM5 PDXDC1 PDZD7 PER1 PES1 PFAS PGBD2 PGGHG PGR PHF11 PHF23 PHF5A PHKA1 PIAS1 PIK3C2B PIK3R6 PIMREG PITPNB PITPNM2 PITPNM3 PITX3 PKP3 PLA2G12B PLA2G3 PLA2G4B PLAC1 PLCB3 PLEKHM3 PLPPR3 PMCH PMF1 PMF1-BGLAP PML PMVK POGLUT3 POLL POLR2A POLR3H POMC POT1 PPCDC PPM1G PPP1R14B PPRC1 PRDM14 PRDX5 PRIM1 PRRG4 PSD PSMD13 PSME3 PTBP1 PTGES3 PTGES3L PTGES3L-AARSD1 PTPRR PTRH2 QSER1 RAB39A RAB40A RAB41 RAB44 RAB5C RAD18 RAD52 RAMP2 RANGAP1 RANGRF RAP1GAP RAP2C RASL10A RBPMS RBX1 RCBTB1 REV1 RFPL1 RGCC RGS17 RHBDD3 RHBG RIC8A RILPL2 RMND1 RNASEH2B RNASEK RNF11 RNF185 RNF207 RNF215 RNF222 RNFT1 RNLS ROCK2 RP2 RP9 RPEL1 RPIA RPL22 RPL26 RPS10 RPS10-NUDT3 RPS6KA4 RPS6KB1 RRN3 RSPO3 RTEL1 RUNDC1 RUNX1 SACK1F SAT2 SATB2 SBNO1 SCAF11 SCAMP5 SCAND3 SCFD2 SCGB1C1 SEC14L2 SEC14L3 SEC14L4 SEMA4A SEMA4G SENP3 SEPTIN3 SESN1 SETDB2 SF3A1 SFI1 SFR1 SFXN2 SFXN3 SGCB SGSM3 SH3BP5L SH3PXD2A SHBG SHISA8 SHMT1 SIGIRR SIRT3 SKIDA1 SLAIN2 SLC12A7 SLC16A11 SLC16A13 SLC1A2 SLC25A15 SLC25A17 SLC25A35 SLC26A8 SLC27A5 SLC2A4 SLC2A4RG SLC30A6 SLC35E4 SLC35F2 SLC35G6 SLC38A1 SLC38A2 SLC38A4 SLC50A1 SLC5A1 SLC5A4 SLC66A3 SLC68A1 SLC6A18 SLC6A19 SLC6A3 SLC7A3 SLC9A7 SLF2 SLK SLN SMCR8 SMG5 SMIM29 SMIM43 SMTN SND1 SNX12 SNX17 SORBS1 SORCS1 SORCS3 SOX15 SOX18 SPAST SPATA18 SPDYE4 SPEM1 SPEM2 SPRYD7 SPTBN5 SREBF2 SRGAP3 SRPK1 SRSF3 ST13 ST7 STAT5B STIP1 STK26 STMN3 STN1 STOML3 SUFU SULT1B1 SULT1E1 SYNE1 SYNE2 TAF5 TBC1D10A TCEA2 TCEAL1 TCEAL3 TCEAL4 TCF23 TCN2 TCP11L1 TEC TEF TEFM TEKT1 TENT4B TERT TEX11 THADA THBS3 THOC5 THRB TLK1 TMEM102 TMEM107 TMEM132C TMEM150B TMEM256 TMEM31 TMEM79 TMEM95 TNFRSF13C TNFRSF6B TNFSF12 TNFSF12-TNFSF13 TNFSF13 TNK1 TNRC6B TOB2 TOP3A TP53 TPD52L2 TRIM13 TRIM27 TRIM28 TRIM46 TRIM8 TRIP13 TRMT112 TRPC3 TRPT1 TSACC TSGA10 TSPAN12 TTC28 TTC39A TUBD1 TUBG2 TXNDC9 TYMS UBE2M UGT2A1 UIMC1 UNC5A USP26 USP3 USP46 USP48 VAMP2 VEGFB VGLL4 VHLL VIP VMP1 VPS25 VWA8 WASHC3 WBP1L WBP2NL WBP4 WNK1 WNK4 WNT2 WNT4 WRAP53 WSCD1 WT1 XAF1 XBP1 XPNPEP3 XRCC6 YBX2 YES1 YIPF4 ZBTB2 ZBTB20 ZBTB4 ZBTB40 ZBTB45 ZBTB46 ZBTB7B ZC3H7B ZCCHC10 ZDHHC11 ZDHHC11B ZFP36L2 ZGPAT ZMAT5 ZNF208 ZNF257 ZNF280C ZNF311 ZNF346 ZNF512B ZNF513 ZNF672 ZNF676 ZNF692 ZNF98 ZNG1A ZNRF3
Column: 41467_2025_59646_MOESM8_ESM.xlsx-genes-symbol

Genes (795): AARSD1 ABCB9 ACADVL ACAP1 ACAT1 ACO2 ACTR1A ACTRT3 ADAM15 ADAP2 ADCY7 ADH4 ADH5 ADH6 ADSL AGPAT4 AIPL1 AKAP12 ALKBH8 ALOX12 ALOX12B ALOX15B ALOXE3 ALPL AMBN AMTN ANO6 AOC2 AOC3 AP1B1 AR ARF5 ARFGAP3 ARFRP1 ARHGAP36 ARHGEF15 ARL14EP ARL15 ARL3 ARL6IP4 ARMC2 ARMH3 ARR3 AS3MT ASCC2 ASGR1 ASGR2 ASH1L ASTN2 ATAD5 ATF1 ATG7 ATM ATP10D ATP1B2 ATP5F1B ATP5MK ATP6V0A1 AURKB AVL9 AZU1 BABAM2 BACC1 BAD BAZ2A BBS7 BCL6B BCORL1 BECN1 BET1L BGLAP BMERB1 BNC2 BORCS5 BORCS6 BORCS7 BRCA1 BRD9 BRSK1 BSG BTRC C10orf95 C11orf65 C1orf185 C22orf31 C22orf42 C2orf15 C6orf89 CAB39L CALD1 CALHM1 CALHM2 CALHM3 CALML4 CASTOR1 CCDC117 CCDC134 CCDC157 CCDC170 CCDC73 CCDC88B CCDC91 CCNA2 CCND1 CCT3 CD109 CD44 CD68 CDADC1 CDC42 CDK2AP1 CDKN1A CDKN2C CELA3A CELA3B CENPM CEP57L1 CEP72 CFAP43 CFAP58 CHADL CHD3 CHEK2 CHMP2A CHRNB1 CIMAP1A CIMIP5 CLDN7 CLEC10A CLN6 CLPSL1 CLPSL2 CLPTM1L CLTC CLUL1 CNEP1R1 CNGA1 CNNM2 CNTD1 COG6 COL17A1 COMMD8 CORIN COX7B2 CPED1 CPM CPN1 CPNE5 CRACDL CSDC2 CSTF3 CTC1 CTDNEP1 CUEDC2 CUL5 CWF19L2 CXorf65 CYP17A1 DAP3 DCPH1 DCST1 DCST2 DCUN1D4 DDX10 DEPDC5 DESI1 DGKH DHX40 DHX58 DIP2B DLEU7 DLG3 DLG4 DMRT1 DMRT2 DMRT3 DNAH2 DNAJB12 DNAJB7 DNAJC1 DNAJC4 DNAJC5 DNM3 DNMBP DNMT3A DOCK8 DPCD DPM3 DPY30 DRAM1 DRG1 DUSP16 DUSP18 DVL2 EBPL EDA EEFSEC EFNA1 EFNA3 EFNB3 EFR3B EIF2AK3 EIF2B4 EIF3M EIF4A1 EIF4E EIF4ENIF1 EIF5B ELAVL4 ELF1 ELF4 ELMOD1 ELOVL3 ELP5 EMID1 ENAM ENOSF1 ENOX2 ENTHD1 EP300 EPHB2 EPS15 ERVMER34-1 ESR1 ESR2 ESRRA EWSR1 EXO1 EXOSC9 EXPH5 EZH1 FAF1 FAM186A FBXL15 FBXL22 FBXO39 FBXO5 FBXW4 FEM1B FERMT3 FGF11 FGF8 FGFR4 FIP1L1 FKBP2 FKBP9 FLAD1 FLII FLRT1 FNDC11 FOXD4 FOXO1 FOXO3 FOXO4 FREM2 FRMD7 FRYL FSCN3 FSHB FXR2 GABARAP GABRB1 GAL3ST1 GBF1 GCC1 GCKR GLMP GMEB2 GOLGA6A GORAB GORASP2 GPC3 GPC4 GPR137 GPR139 GPR37 GPS2 GRAP2 GREB1 GSTO1 GSTO2 GTF2E2 GUCY1A2 HCN2 HDAC8 HEATR3 HELZ2 HERC1 HES7 HIPK3 HK3 HMGA1 HORMAD2 HPS6 HRH1 HS6ST2 HSCB HSD17B6 HSPA4 HSPB9 HSPG2 IFITM3 IGBP1 IGF1 IGF2BP2 IGSF1 IL2RG INA ING3 INPP5J INTS6 ITGA11 ITPR1 ITPRIP JADE3 JCHAIN JMJD7 JMJD7-PLA2G4B KANK1 KAT2A KAZALD1 KBTBD6 KCND2 KCNH4 KCNIP2 KCNK4 KCNN3 KCNRG KCTD11 KDR KIF4A KIT KMT5A KMT5C KPNA3 KRABD2 KREMEN1 KRTCAP2 L3MBTL2 LARP4 LBX1 LDB1 LDLRAD2 LENEP LHFPL6 LIMA1 LIME1 LINGO1 LIPT1 LMNA LNX1 LPCAT1 LRRC31 LRRC34 LRRC66 LRRIQ4 LTO1 LYG1 LYG2 LZTS2 MACROD1 MAP3K4 MAPK14 MAPKBP1 MARF1 MBNL3 MCHR1 MCM8 MCU MDM2 MECOM MED12 MEI1 MEMO1 METAP1 MFSD6L MGA MICU1 MIEF2 MITD1 MLLT10 MN1 MORC2 MORF4L2 MPDU1 MPHOSPH9 MRPL30 MRPL43 MRPS31 MRTFA MSTO1 MTFP1 MTHFD1 MTMR3 MTRF1 MTRF1L MTRFR MTX1 MUC1 MUC7 MYCT1 MYH10 MYH11 MYH9 MYNN MYOCD MYT1 MZF1 NAA38 NACA NAP1L2 NBPF3 NCOA2 NCOR2 NDE1 NDEL1 NEFH NEURL1 NEURL4 NF2 NFKB2 NFXL1 NIPAL1 NIPSNAP1 NKD2 NLGN2 NLGN3 NLRC4 NLRP6 NOLC1 NPAT NPM3 NT5C2 NT5C3A NUDT22 NUDT3 NUP107 NUP37 OCIAD1 ODF4 OGA OGFOD2 OIT3 OR12D2 OR12D3 OR14J1 OR2B3 OR2J1 OR2J2 OR2J3 OR2W1 OR5V1 OSBP2 OSM OTUD6A PACSIN2 PAPPA PAQR6 PARN PARP1 PARPBP PAX2 PAX4 PCGF6 PDCD11 PDCD6 PDE8B PDGFRA PDLIM5 PDXDC1 PDZD7 PER1 PES1 PFAS PGBD2 PGGHG PGR PHF11 PHF23 PHF5A PHKA1 PIAS1 PIK3C2B PIK3R6 PIMREG PITPNB PITPNM2 PITPNM3 PITX3 PKP3 PLA2G12B PLA2G3 PLA2G4B PLAC1 PLCB3 PLEKHM3 PMCH PMF1 PMF1-BGLAP PML PMVK POGLUT3 POLL POLR2A POLR3H POMC POT1 PPCDC PPM1G PPP1R14B PPRC1 PRDM14 PRDX5 PRIM1 PRRG4 PSD PSMD13 PSME3 PTBP1 PTGES3 PTGES3L PTGES3L-AARSD1 PTPRR PTRH2 QSER1 RAB39A RAB40A RAB41 RAB44 RAB5C RAD18 RAD52 RAMP2 RANGAP1 RANGRF RAP1GAP RAP2C RASL10A RBPMS RBX1 RCBTB1 REV1 RFPL1 RGCC RGS17 RHBDD3 RHBG RIC8A RILPL2 RMND1 RNASEH2B RNASEK RNF11 RNF185 RNF207 RNF215 RNF222 RNFT1 RNLS ROCK2 RP2 RP9 RPEL1 RPIA RPL22 RPL26 RPS10 RPS10-NUDT3 RPS6KA4 RPS6KB1 RRN3 RSPO3 RTEL1 RUNDC1 RUNX1 SACK1F SAT2 SATB2 SBNO1 SCAF11 SCAMP5 SCAND3 SCFD2 SCGB1C1 SEC14L2 SEC14L3 SEC14L4 SEMA4A SEMA4G SENP3 SEPTIN3 SESN1 SETDB2 SF3A1 SFI1 SFR1 SFXN2 SFXN3 SGCB SGSM3 SH3BP5L SH3PXD2A SHBG SHISA8 SHMT1 SIGIRR SIRT3 SKIDA1 SLAIN2 SLC12A7 SLC16A11 SLC16A13 SLC1A2 SLC25A15 SLC25A17 SLC25A35 SLC26A8 SLC27A5 SLC2A4 SLC2A4RG SLC30A6 SLC35E4 SLC35F2 SLC35G6 SLC38A1 SLC38A2 SLC38A4 SLC50A1 SLC5A1 SLC5A4 SLC66A3 SLC68A1 SLC6A18 SLC6A19 SLC6A3 SLC7A3 SLC9A7 SLF2 SLK SLN SMCR8 SMG5 SMIM29 SMIM43 SMTN SND1 SNX12 SNX17 SORBS1 SORCS1 SORCS3 SOX15 SOX18 SPAST SPATA18 SPDYE4 SPEM1 SPEM2 SPRYD7 SPTBN5 SREBF2 SRGAP3 SRPK1 SRSF3 ST13 ST7 STAT5B STIP1 STMN3 STN1 STOML3 SUFU SULT1B1 SULT1E1 SYNE1 SYNE2 TAF5 TBC1D10A TCEA2 TCEAL1 TCEAL3 TCEAL4 TCF23 TCN2 TCP11L1 TEC TEF TEFM TEKT1 TENT4B TERT TEX11 THADA THBS3 THOC5 THRB TLK1 TMEM102 TMEM107 TMEM132C TMEM150B TMEM256 TMEM31 TMEM79 TMEM95 TNFRSF13C TNFRSF6B TNFSF12 TNFSF12-TNFSF13 TNFSF13 TNK1 TNRC6B TOB2 TOP3A TP53 TPD52L2 TRIM13 TRIM27 TRIM28 TRIM46 TRIM8 TRIP13 TRMT112 TRPC3 TRPT1 TSACC TSGA10 TSPAN12 TTC28 TTC39A TUBD1 TUBG2 TXNDC9 TYMS UBE2M UGT2A1 UIMC1 UNC5A USP26 USP3 USP46 USP48 VAMP2 VEGFB VGLL4 VHLL VIP VMP1 VPS25 VWA8 WASHC3 WBP1L WBP2NL WBP4 WNK1 WNK4 WNT2 WNT4 WRAP53 WSCD1 WT1 XAF1 XBP1 XPNPEP3 XRCC6 YBX2 YES1 YIPF4 ZBTB2 ZBTB20 ZBTB4 ZBTB40 ZBTB45 ZBTB46 ZBTB7B ZC3H7B ZCCHC10 ZDHHC11 ZDHHC11B ZFP36L2 ZGPAT ZMAT5 ZNF208 ZNF257 ZNF280C ZNF311 ZNF346 ZNF512B ZNF513 ZNF672 ZNF676 ZNF692 ZNF98 ZNG1A ZNRF3
Column: 41467_2025_59646_MOESM8_ESM.xlsx-genes-HUGO

Genes (48): ABHD1 AGTR2 ANXA5 APOM ATG7 BGLAP C1GALT1C1L CCDC117 CCHCR1 CD109 CD44 CDC42BPG CFD CFTR DNAJB12 EXPH5 FRMD7 HAPLN2 HEATR3 HLA-C HMGA1 JMJD7 LIPJ LYG1 MBNL3 METAP1 MGA MGLL MICB MICU1 MKLN1 MYO15A PDE8B PLA2G4B PRIM1 RAP2C RPP25 SHMT1 SLC38A2 SMIM29 SOX18 SPTBN5 STK26 SULT1E1 WNT2 ZBTB25 ZNF132 ZNF257
Column: 41467_2025_59646_MOESM10_ESM.xlsx-results-gene_name

Paper: PMC12062214 (part 3 of 4)
